Paper: PMC12569526
Gene lists read by software from the paper's tables and supplementary files (Rummagene). Names were converted to human gene symbols, whatever the organism studied; row order is not kept.

Column: HEX-28-e70462.nxml-Table_4-Number
Genes (9): C12orf57, C2, C3, C4A, C5, C6, C7, C9, SUPT20H
